Paper: PMC13637031
Source: Rummagene, which extracts columns of genes from supplementary tables. Genes are given as human symbols even where the study used another organism, and not in the table's order.

Column: 204_2026_4498_MOESM1_ESM.docx-0-S3
Genes (9): RPS17 HTR1E FAU RPS5 RPS23 RPS27 RPS24 RPS28 RPS26
